Gene lists read by software from the paper's tables and supplementary files (Rummagene). Names were converted to human gene symbols, whatever the organism studied; row order is not kept.

Genes (2348): A1BG AAK1 ABCA1 ABCA7 ABCE1 ABHD2 ABHD3 ABHD5 ABI1 ABI3 ABLIM1 ABR ABTB1 ACAA1 ACADVL ACAP1 ACAP2 ACOT9 ACOX1 ACSL1 ACSL4 ACTB ACTN4 ACTR2 ACTR3 ADA2 ADAM10 ADAM17 ADAM8 ADAP1 ADAP2 ADAR ADCY7 ADGRE2 ADGRE5 ADIPOR1 ADM ADPGK ADPRM ADRB2 ADRM1 AFF1 AFF4 AFTPH AGO2 AGO4 AGPAT2 AGPAT3 AGTPBP1 AGTRAP AHCTF1 AHCYL1 AHNAK AHR AKAP13 AKIRIN2 AKTIP ALDH2 ALDH3B1 ALKBH7 ALOX5 ALOX5AP ALPK1 AMPD2 ANAPC16 ANKHD1 ANKRD13A ANKRD13D ANKRD28 ANKRD44 ANKRD49 ANO6 ANP32A ANP32B ANPEP ANTKMT ANTXR2 ANXA1 ANXA2 ANXA2R ANXA4 ANXA5 AOAH AP1B1 AP1G1 AP1S2 AP2A1 AP2M1 AP2S1 AP3B1 AP5B1 APAF1 APBA2 APC APEX1 APLP2 APMAP APOBEC3A APOBEC3C APOBEC3G APOBR APOL2 APOL6 APRT AQP9 ARAP1 ARAP2 ARF1 ARF3 ARF4 ARF6 ARFGAP3 ARFIP1 ARHGAP25 ARHGAP26 ARHGAP27 ARHGAP30 ARHGAP4 ARHGAP9 ARHGDIA ARHGEF10 ARHGEF2 ARHGEF40 ARID1A ARID3A ARID4A ARID4B ARID5B ARIH1 ARL5B ARL8A ARL8B ARMH1 ARPC1B ARPC2 ARPC3 ARPC4 ARPC5 ARPC5L ARRB1 ARRB2 ARRDC2 ARRDC3 ASAH1 ASAP1 ASGR1 ASPH ATF3 ATF4 ATF7IP2 ATG16L2 ATG2A ATG3 ATG7 ATM ATOSB ATOX1 ATP11A ATP13A3 ATP1B3 ATP2B1 ATP2B4 ATP5F1B ATP5MC2 ATP5MF ATP5MG ATP5PO ATP6AP1 ATP6V0A1 ATP6V0B ATP6V0C ATP6V0D1 ATP6V0E1 ATP6V0E2 ATP6V1A ATP6V1B2 ATP6V1D ATP6V1E1 ATP6V1F ATP8A1 ATXN1 AZI2 AZIN1 B2M B4GALT1 B4GALT5 BACH1 BACH2 BAG1 BAG6 BASP1 BAZ1A BAZ2A BAZ2B BCAS4 BCL10 BCL11A BCL11B BCL2 BCL2A1 BCL3 BCL6 BEST1 BEX2 BEX3 BEX4 BHLHE40 BICD2 BID BIN2 BIRC3 BLOC1S1 BLOC1S2 BLOC1S4 BLOC1S6 BLTP1 BLTP3B BLVRA BLVRB BMAL1 BMP2K BNIP2 BNIP3L BOD1L1 BRD2 BRD4 BRI3 BROX BSG BST1 BST2 BTF3 BTG1 BTG2 BTG3 BTK BTN2A1 BTN2A2 BZW2 C11orf21 C12orf57 C12orf75 C18orf32 C19orf38 C19orf53 C1QBP C1orf162 C1orf21 C20orf204 C3AR1 C5AR1 C6orf62 C9orf72 CAB39 CACUL1 CALCOCO2 CALHM6 CALM2 CALML4 CAMK1 CAMK1D CAMK4 CAMKK2 CANX CAP1 CAPG CAPN2 CAPNS1 CAPZA1 CAPZA2 CARD16 CARD19 CARD8 CASP1 CASP4 CAST CAT CBFA2T3 CBL CBX5 CCDC107 CCDC50 CCDC66 CCDC71L CCDC85B CCDC88A CCDC88B CCL20 CCL3 CCL3L1 CCL4 CCL4L2 CCL5 CCNDBP1 CCNG2 CCNL1 CCNY CCPG1 CCR1 CCR7 CCRL2 CCT3 CCT8 CD14 CD163 CD164 CD2 CD27 CD300A CD300E CD300LF CD302 CD33 CD36 CD37 CD3D CD3E CD3G CD4 CD44 CD46 CD47 CD53 CD58 CD6 CD63 CD68 CD69 CD7 CD74 CD79B CD82 CD83 CD86 CD8A CD8B CD93 CD96 CD99 CDA CDC14A CDC37L1 CDC42 CDC42EP2 CDC42EP3 CDC42SE1 CDC42SE2 CDC50A CDK19 CDK2AP2 CDKN1A CDKN1C CDS2 CDV3 CEBPA CEBPB CEBPD CELF1 CELF2 CEP350 CEP63 CERT1 CFAP68 CFD CFL1 CFLAR CFP CGAS CHCHD10 CHD1 CHD3 CHD9 CHMP1A CHMP1B CHMP2A CHMP2B CHMP4B CHMP5 CHMP7 CHP1 CHST11 CHST15 CHST2 CIAO2A CIITA CIMAP1B CIRBP CITED2 CKAP4 CKLF CLEC11A CLEC12A CLEC2D CLEC4A CLEC4E CLEC7A CLIC1 CLIC4 CLINT1 CLIP1 CLK1 CLNS1A CLTA CLTB CLTC CMC1 CMIP CMPK2 CMTM3 CMTM6 CNOT6L CNPY3 COA1 COLGALT1 COMMD6 COMT COP1 COPA COPE CORO1A CORO1C COTL1 COX17 COX4I1 COX5B COX6C COX7A2L COX7C COX8A COXFA4 COXFA4L3 CPD CPEB2 CPEB4 CPPED1 CPQ CPVL CR1 CREB1 CREB5 CREBBP CREBZF CREG1 CRIP1 CRK CRTAP CRTC3 CRYBG3 CSF1R CSF2RA CSF2RB CSF3R CSGALNACT2 CSK CSKMT CSNK1A1 CSNK1D CSRNP1 CST3 CST7 CSTA CSTB CTBP2 CTBS CTDSP1 CTNNA1 CTNNB1 CTSA CTSB CTSC CTSD CTSH CTSL CTSS CTSZ CUTA CUX1 CWC25 CWF19L2 CX3CR1 CXCL16 CXCL2 CXCL3 CXCL8 CXCR2 CXXC5 CYB5D1 CYB5R3 CYB5R4 CYBA CYBB CYBC1 CYFIP1 CYP1B1 CYP51A1 CYRIA CYRIB CYSLTR1 CYSTM1 CYTH1 CYTH4 CYTIP DAPK1 DAPP1 DAZAP2 DBI DBNL DCP2 DDAH2 DDIT3 DDIT4 DDT DDX18 DDX24 DDX3X DDX5 DDX60 DDX60L DECR1 DEDD2 DEF8 DEK DENND10 DENND2D DENND3 DENND5A DGKA DGLUCY DHRS7 DIAPH1 DIAPH2 DICER1 DIP2B DMXL2 DNAAF1 DNAJA1 DNAJB1 DNAJB11 DNAJB4 DNAJB6 DNAJC1 DNAJC19 DNAJC3 DNAJC5 DNM2 DNTTIP1 DOCK11 DOCK2 DOCK5 DOCK8 DOK2 DOK3 DOT1L DPYD DPYSL2 DRAM1 DRAP1 DSE DSEL DSTN DTX3L DUSP1 DUSP10 DUSP2 DUSP22 DUSP3 DUSP5 DUSP6 DYNC1H1 DYNC1LI1 DYNLL1 DYRK1A DYRK2 DYSF E2F3 EAF1 EAF2 EBPL ECE1 EDEM1 EDF1 EEF1A1 EEF1B2 EEF1D EEF1G EEF2 EEIG1 EFHD2 EGLN1 EGR1 EGR3 EHBP1L1 EHD1 EIF2A EIF2AK2 EIF2S3 EIF3A EIF3D EIF3E EIF3F EIF3G EIF3H EIF3K EIF3L EIF3M EIF4A1 EIF4B EIF4E2 EIF4E3 EIF4EBP1 EIF4EBP2 EIF4G2 EIF4G3 EIF5 ELF1 ELF2 ELK3 ELL ELL2 ELOB ELOVL5 EMD EMILIN2 EMP3 ENTPD1 ENY2 EP300 EPB41 EPB41L3 EPHX2 EPM2AIP1 EPN1 EPS15 EPSTI1 ERBIN EREG ERGIC1 ERICH1 ERN1 ERP29 ERP44 ESF1 ESRRA ETF1 ETS1 ETS2 ETV3 ETV6 EVI2A EVI2B EVI5 EVL EWSR1 EXOC1 EXOC6 EZR F11R F13A1 F5 FAM107B FAM110A FAM120A FAM162A FAM50A FAM53B FAM53C FAM89B FAM8A1 FAM91A1 FAR1 FAS FAU FBL FBLN5 FBXL5 FBXO32 FBXW5 FBXW7 FCER1G FCGR1A FCGR2A FCGR3A FCGR3B FCGRT FCHO2 FCHSD2 FCMR FCN1 FEM1C FERMT3 FES FFAR2 FGD2 FGD4 FGFBP2 FGL2 FGR FHIT FHL3 FKBP15 FKBP1A FKBP8 FLI1 FLII FLNA FLOT1 FLOT2 FLT3LG FMNL1 FMR1 FNBP1 FNDC3B FNIP1 FNIP2 FOLR3 FOS FOSB FOSL2 FOXN2 FOXO3 FOXP1 FPR1 FPR2 FRAT2 FRMD4B FRY FTH1 FTL FUS FYB1 FYN G0S2 G3BP2 GAA GAB2 GABARAP GABARAPL1 GADD45B GAK GAPDH GAPT GARRE1 GAS7 GASK1B GBP1 GBP2 GBP3 GBP4 GBP5 GCA GCC2 GCH1 GDI2 GIMAP1 GIMAP5 GIMAP7 GIT2 GK GLIPR1 GLIPR2 GLRX GLT1D1 GLTP GLUL GM2A GMFG GMIP GNA13 GNAI2 GNAI3 GNAQ GNB1 GNB2 GNB4 GNG10 GNG2 GNG5 GNLY GNS GOLGA2 GOLM2 GOLPH3 GPBAR1 GPCPD1 GPR108 GPR18 GPR84 GRAP2 GRB2 GRINA GRIPAP1 GRK2 GRK3 GRK6 GRN GSAP GSE1 GSN GSR GSTO1 GSTP1 GTF2I GTF3A GTPBP1 GYG1 GYPC GZMA GZMB GZMH GZMM H1-3 H2AZ1 H3-3A H3-3B H4C3 HACD4 HAPSTR1 HAVCR2 HCAR2 HCAR3 HCK HCLS1 HDAC9 HDGF HDLBP HEBP2 HECA HELZ HELZ2 HERC5 HERPUD1 HES1 HES4 HEXB HEXIM1 HGS HHEX HIF1A HINT1 HIPK3 HIVEP1 HK3 HLA-A HLA-B HLA-C HLA-DMA HLA-DMB HLA-DPA1 HLA-DPB1 HLA-DQA1 HLA-DQA2 HLA-DQB1 HLA-DRA HLA-DRB1 HLA-DRB5 HLA-E HM13 HMGB2 HMGCS1 HMGN1 HMOX1 HNMT HNRNPA1 HNRNPA1L3 HNRNPA2B1 HNRNPA3 HNRNPC HNRNPDL HNRNPK HNRNPU HOOK3 HOPX HRH2 HSBP1 HSH2D HSP90AA1 HSP90AB1 HSP90B1 HSPA1A HSPA1B HSPA5 HSPA6 HSPH1 HVCN1 HYCC2 ICAM1 ID2 ID3 IDS IER2 IER3 IER5 IER5L IFI16 IFI30 IFI35 IFI44 IFI44L IFI6 IFIH1 IFIT1 IFIT2 IFIT3 IFIT5 IFITM2 IFITM3 IFNAR1 IFNAR2 IFNGR1 IFNGR2 IFRD1 IFT38 IGF2R IGFBP7 IGSF6 IKZF1 IL10RA IL10RB IL13RA1 IL15 IL17RA IL18 IL1A IL1B IL1RN IL32 IL4R IL6R IL6ST IL7R ILK IMP3 IMPA2 IMPDH1 INPP5D INPPL1 INSIG1 INTS6 IPMK IQGAP1 IQGAP2 IQSEC1 IRAG2 IRAK1 IRAK3 IRF1 IRF2 IRF2BP2 IRF5 IRF7 IRF8 IRF9 IRGQ IRS2 ISG15 IST1 ITCH ITGA5 ITGA6 ITGAL ITGAM ITGAX ITGB1 ITGB2 ITK ITM2A ITM2B ITPK1 ITPR2 ITPRID2 ITPRIP ITPRIPL2 ITSN2 IVNS1ABP JAK2 JAML JARID2 JAZF1 JMJD1C JMJD6 JPT1 JUN JUNB JUND KBTBD2 KCNE3 KCNJ2 KCTD12 KDELR2 KDM1B KDM4B KDM6A KDM6B KDM7A KIAA0232 KIAA0319L KIAA0513 KIAA0930 KIDINS220 KIF13A KIF1B KIF2A KIF5B KLF10 KLF2 KLF4 KLF6 KLHL18 KLRB1 KLRC4 KLRD1 KLRG1 KLRK1 KMT2C KMT2E KPNA4 KPNB1 KRT10 KYNU LACTB LAIR1 LAMP1 LAMP2 LAMTOR1 LAMTOR2 LAMTOR3 LAMTOR4 LAP3 LAPTM4A LAPTM5 LASP1 LAT LAT2 LATS2 LBH LBR LCK LCOR LCP1 LCP2 LDHB LDLR LDLRAP1 LEF1 LEPROT LEPROTL1 LFNG LGALS1 LGALS2 LGALS3 LGALS9 LILRA1 LILRA2 LILRA5 LILRA6 LILRB1 LILRB2 LILRB3 LILRB4 LIME1 LIMK2 LIMS1 LINS1 LITAF LMNA LMNB1 LMO2 LMO4 LONRF1 LPAR6 LPCAT1 LPCAT2 LPGAT1 LPP LRP1 LRP10 LRRC25 LRRFIP1 LRRFIP2 LRRK2 LRRN3 LSM5 LSP1 LST1 LTA4H LTB LTBR LUC7L3 LY6E LY86 LY96 LYAR LYL1 LYN LYPLA1 LYST LYZ M6PR MACF1 MACROH2A1 MAF MAFB MAFF MAFG MAL MAML2 MAN1A1 MAN2A2 MAN2B1 MANBA MAP1LC3B MAP2K3 MAP3K1 MAP3K11 MAP3K2 MAP3K20 MAP3K3 MAP3K5 MAP3K8 MAP4K4 MAPK1 MAPK14 MAPK1IP1L MAPK6 MAPKAPK2 MAPKAPK3 MARCKS MARCKSL1 MARF1 MARK2 MARK3 MAST3 MBD2 MBD6 MBNL1 MBOAT7 MBP MCL1 MCMBP MCOLN1 MCTP1 MCTP2 MCUB MDFIC MDM2 ME2 MED13 MED13L MED25 MED29 MEF2A MEF2C MEF2D MEFV MEGF9 MEPCE METRNL METTL9 MFSD1 MGAT1 MGAT4A MGRN1 MGST1 MIA2 MICAL1 MICAL2 MICU1 MID1IP1 MIDEAS MIDN MIF MIS18BP1 MKNK1 MKNK2 MKRN1 MLKL MLLT3 MNDA MOB1A MOB3A MON1B MORC3 MOSPD2 MPEG1 MPHOSPH8 MPP1 MRPL50 MRPL57 MRPS21 MRPS25 MRPS33 MS4A4A MS4A6A MS4A7 MSL1 MSL3 MSN MSRB1 MSRB2 MT-ATP6 MT-CYB MT-ND3 MT-ND4 MT-ND4L MT-ND6 MT1F MT2A MTCH1 MTERF4 MTF1 MTFP1 MTHFD2 MTLN MTMR14 MTMR3 MTMR6 MTPN MTRFR MTSS1 MTX1 MVP MX1 MX2 MXD1 MXD4 MYADM MYBL1 MYD88 MYDGF MYH9 MYL12B MYL6 MYO1F MYO1G MYO5A MYO9B MYOF MZT2A MZT2B NAA16 NAA50 NAAA NABP1 NACA NACC2 NADK NAGA NAGK NAIP NAMPT NAP1L4 NAPA NAPRT NARF NBDY NBEAL2 NBN NBPF14 NBPF19 NBR1 NCF1 NCF2 NCF4 NCK2 NCKAP1L NCOA1 NCOA2 NCOA4 NCOA7 NCOR2 NDFIP1 NDRG1 NDUFB11 NDUFB7 NDUFS5 NEDD9 NEK7 NELL2 NEU1 NFAM1 NFAT5 NFE2 NFE2L2 NFIL3 NFKB1 NFKB2 NFKBIA NFKBIB NFKBID NFKBIE NFKBIZ NGRN NHERF1 NHP2 NHSL2 NIBAN1 NICOL1 NIN NINJ1 NIPAL3 NIPBL NKG7 NLRP3 NME2 NMI NOD2 NOG NOP10 NOP53 NOSIP NOTCH1 NOTCH2 NPC2 NPEPPS NPL NPM1 NPTN NQO2 NR3C1 NR4A1 NR4A2 NR4A3 NRBF2 NRDC NRGN NSA2 NSFL1C NSMAF NSMCE1 NSMCE3 NT5C2 NT5C3A NUCB2 NUCKS1 NUCLEOLIN NUDT16 NUFIP2 NUMB NUP214 NUP58 NXF1 OAS1 OAS2 OAS3 OASL OAZ1 OAZ2 OCIAD2 OGA OGDH OGFR OGFRL1 OLR1 OPTN ORAI2 ORMDL1 OS9 OSBPL11 OSBPL2 OSBPL8 OSCAR OSER1 OSM OST4 OSTF1 OTUD1 OXNAD1 OXR1 OXSR1 P2RX1 P2RX4 P2RX7 P2RY10 P2RY13 P4HB PA2G4 PACSIN2 PAFAH1B1 PAK1 PAK2 PANK2 PAPOLA PARP10 PARP12 PARP14 PARP4 PARP9 PARVG PASK PATJ PATL1 PBX2 PCBP1 PCED1B PCF11 PCM1 PCSK1N PCYT1A PDCD10 PDCD2 PDCD4 PDCD6IP PDE3B PDE4B PDIA3 PDIA6 PDK1 PDLIM2 PDLIM5 PDLIM7 PDPK1 PDXK PEA15 PEBP1 PECAM1 PELI1 PELI2 PFDN5 PFKFB3 PFKL PFN1 PGAM1 PGD PGK1 PGLS PHACTR1 PHACTR2 PHB2 PHC2 PHF11 PHF20L1 PHF21A PHIP PHLDA1 PHLDA2 PHTF2 PIAS1 PICALM PIEZO1 PIK3AP1 PIK3CG PIK3IP1 PIK3R5 PILRA PIM3 PIP4P2 PITPNA PITPNC1 PJA2 PKM PKN1 PKN2 PLAAT4 PLAG1 PLAGL2 PLAUR PLBD1 PLCB2 PLCG2 PLEC PLEK PLEKHA2 PLEKHB2 PLEKHF2 PLEKHM1 PLEKHO1 PLEKHO2 PLIN2 PLIN3 PLK3 PLP2 PLSCR1 PLXDC2 PLXNB2 PLXNC1 PLXND1 PMAIP1 PML PNISR PNN PNPLA6 PNPLA8 PNRC1 POLR2A POMP POU2F2 PPA1 PPCDC PPFIA1 PPIF PPM1A PPM1F PPP1CA PPP1CB PPP1R10 PPP1R12A PPP1R12C PPP1R15A PPP1R15B PPP1R18 PPP1R2 PPP1R9B PPP2CA PPP2R3C PPP2R5A PPP3CA PPP3R1 PPP4C PPP4R1 PPP4R2 PPT1 PRAM1 PRCP PRDM1 PRDX1 PRDX2 PRDX5 PRDX6 PRELID1 PREX1 PRF1 PRH1 PRKACA PRKACB PRKAG2 PRKAR1A PRKCA PRKCB PRKCD PRKCH PRKD2 PRMT2 PRMT2IP PRNP PROK2 PRR13 PRR14L PRR7 PSAP PSEN1 PSIP1 PSMA1 PSMA4 PSMA6 PSMA7 PSMB10 PSMB2 PSMB3 PSMB8 PSMB9 PSMD4 PSME1 PSME2 PSTPIP1 PSTPIP2 PTAFR PTBP3 PTEN PTGER2 PTGIR PTGS2 PTK2B PTMA PTP4A2 PTPN1 PTPN12 PTPN18 PTPN4 PTPN6 PTPRC PTPRE PTPRJ PTTG1IP PTX3 PURB PXK PXN PYCARD PYGL PYHIN1 QKI QPCT QSOX1 RAB10 RAB11FIP1 RAB18 RAB1A RAB1B RAB21 RAB24 RAB27A RAB2A RAB31 RAB32 RAB37 RAB3D RAB5A RAB5C RAB5IF RAB7A RAB8A RAB8B RABGAP1L RABGEF1 RAC1 RACK1 RAF1 RALB RALBP1 RALGAPA2 RALGDS RAP1A RAP1B RAP1GAP2 RAP2B RAP2C RAPGEF1 RAPGEF2 RAPGEF6 RARA RASGEF1B RASGRP1 RASGRP4 RASSF2 RASSF3 RASSF4 RASSF5 RB1 RB1CC1 RBBP6 RBBP8 RBCK1 RBIS RBL2 RBM39 RBM47 RBM5 RBMS1 RBMX RBP7 RBPJ RBX1 RC3H1 RCAN3 RCBTB2 RCOR1 RCSD1 REEP5 REG4 REL RELA RELB RELT RERE RETREG1 REX1BD RGCC RGL2 RGL4 RGS1 RGS10 RGS18 RGS19 RGS2 RHBDF2 RHEB RHOA RHOB RHOC RHOG RHOH RHOQ RHOT1 RIC3 RICTOR RIGI RILPL2 RIN2 RIN3 RIOK3 RIPK2 RIT1 RLF RLIM RNASE2 RNASE6 RNASEK RNASET2 RNF10 RNF11 RNF13 RNF130 RNF141 RNF144B RNF149 RNF157 RNF166 RNF169 RNF181 RNF19A RNF19B RNF213 RNF216 RNF24 RNH1 RNPEP RNPEPL1 ROCK1 ROCK2 RP2 RPL10 RPL10A RPL11 RPL12 RPL13 RPL13A RPL14 RPL15 RPL17 RPL18 RPL18A RPL19 RPL21 RPL22 RPL23 RPL23A RPL24 RPL26 RPL27 RPL27A RPL28 RPL29 RPL3 RPL30 RPL31 RPL32 RPL34 RPL35 RPL35A RPL36 RPL36A RPL36AL RPL37 RPL37A RPL38 RPL39 RPL4 RPL41 RPL5 RPL6 RPL7 RPL7A RPL8 RPL9 RPLP0 RPLP1 RPLP2 RPN1 RPS10 RPS11 RPS12 RPS13 RPS14 RPS15 RPS15A RPS16 RPS18 RPS19 RPS2 RPS20 RPS21 RPS23 RPS24 RPS25 RPS26 RPS27 RPS27A RPS28 RPS29 RPS3 RPS3A RPS4X RPS5 RPS6 RPS6KA1 RPS6KA3 RPS6KA4 RPS7 RPS8 RPS9 RPSA RRAGC RRAS RRBP1 RRP12 RRP1B RSAD2 RSL1D1 RSL24D1 RTF2 RTN3 RTN4 RUNX1 RUNX2 RWDD1 RXRA RYBP S100A10 S100A11 S100A12 S100A4 S100A6 S100A8 S100A9 S100B S1PR1 SAMD4A SAMD4B SAMD8 SAMD9 SAMD9L SAMHD1 SAMSN1 SAP30BP SARAF SASH3 SAT1 SATB1 SBDS SBF2 SBNO2 SC5D SCAF11 SCAND1 SCARB2 SCIMP SCLT1 SCML1 SCML4 SCO2 SCP2 SCPEP1 SDCBP SEC11A SEC11C SEC14L1 SEC22B SEC61A1 SEC61B SECTM1 SELENOH SELENOM SELENOS SELENOT SELPLG SEMA4A SEPTIN1 SEPTIN2 SEPTIN6 SERF2 SERINC1 SERINC5 SERPINA1 SERPINB1 SERPINB6 SERPINB8 SERPINB9 SERTAD1 SESTD1 SETX SF1 SFI1 SFT2D1 SFT2D2 SFXN1 SGK1 SH2B3 SH2D3C SH3BGRL SH3BGRL3 SH3BP1 SH3BP2 SH3BP5 SH3GLB1 SH3KBP1 SH3YL1 SHFL SHISA5 SHKBP1 SHOC2 SHTN1 SIAH2 SIDT2 SIGLEC1 SIGLEC10 SIGLEC14 SIK3 SIPA1 SIPA1L1 SIRPA SIRPB1 SIRPG SIRT2 SKAP1 SKAP2 SKIL SLA SLAMF7 SLC11A1 SLC12A9 SLC15A3 SLC15A4 SLC16A3 SLC16A6 SLC20A1 SLC24A4 SLC25A24 SLC25A37 SLC25A45 SLC27A3 SLC2A6 SLC31A2 SLC38A1 SLC38A10 SLC3A2 SLC43A2 SLC43A3 SLC6A6 SLC7A6 SLC7A7 SLC8A1 SLCO3A1 SLK SLU7 SMAD3 SMCHD1 SMCO4 SMDT1 SMG1 SMIM14 SMIM26 SMS SNAI1 SNAP23 SNAP29 SNN SNRPD2 SNRPF SNRPN SNX10 SNX18 SNX2 SNX20 SNX27 SNX3 SNX6 SOCS3 SOD1 SOD2 SORL1 SORT1 SOS2 SOX4 SP1 SP100 SP110 SP140 SP3 SPAG9 SPATS2L SPCS2 SPCS3 SPECC1 SPEN SPG11 SPI1 SPN SPNS3 SPOCK2 SPON2 SPOPL SPPL2A SPTBN1 SPTLC2 SQOR SQSTM1 SRA1 SRGAP2 SRGAP2B SRGAP2C SRGN SRPK1 SRPK2 SRRM2 SRSF3 SSBP4 SSH2 SSR2 SSR3 ST13 ST3GAL5 ST8SIA4 STAB1 STAT1 STAT2 STAT5A STAT5B STAT6 STEAP4 STK10 STK17A STK24 STK38L STK40 STMN3 STMP1 STOM STX10 STX11 STX3 STX4 STX7 STXBP2 STXBP3 SUB1 SULF2 SULT1A1 SUMF2 SUPT3H SUPT4H1 SUPT6H SUSD6 SVIL SVIP SWAP70 SYK SYNE1 SYNGR2 TACC1 TAF1D TAGAP TAGLN TAGLN2 TALDO1 TAMALIN TANK TAOK1 TAOK3 TAP1 TAP2 TAPBP TASL TAX1BP1 TBC1D1 TBC1D4 TBC1D5 TBC1D9 TBCA TBCB TBCC TBK1 TBL1X TBXAS1 TC2N TCF25 TCF4 TCF7 TCF7L2 TCIRG1 TDP2 TECR TENT5A TENT5C TES TESC TESPA1 TET2 TET3 TFE3 TFEB TFEC TGFB1 TGFBI TGFBR2 TGOLN2 THEM4 THEMIS THEMIS2 THYN1 TIAM1 TICAM1 TIMM8B TIMP1 TIMP2 TIPARP TJP2 TKT TLE3 TLE5 TLN1 TLR1 TLR2 TLR4 TLR6 TLR8 TM9SF2 TM9SF3 TMA7 TMBIM1 TMBIM4 TMBIM6 TMED5 TMEM106B TMEM127 TMEM131 TMEM14B TMEM154 TMEM165 TMEM167A TMEM170B TMEM176B TMEM204 TMEM205 TMEM238 TMEM243 TMEM33 TMEM43 TMEM50A TMEM59 TMEM88 TMIGD2 TMOD3 TMSB4X TMT1A TMUB2 TMX4 TNF TNFAIP2 TNFAIP3 TNFAIP6 TNFRSF10B TNFRSF1A TNFRSF1B TNFSF10 TNFSF13 TNFSF13B TNFSF14 TNIP1 TNRC18 TNRC6C TOB1 TOM1 TOMM20 TOMM7 TOP1 TOR1AIP1 TP53BP2 TP53INP1 TP53INP2 TPD52L2 TPI1 TPM3 TPM4 TPP1 TPP2 TPST2 TPT1 TRA2A TRABD2A TRADD TRAF3IP3 TRAFD1 TRANK1 TRAPPC5 TREM1 TRIB1 TRIM22 TRIM25 TRIM38 TRIM69 TRIM8 TRIOBP TRIP12 TRMT10C TRMT112 TSC22D2 TSC22D3 TSEN34 TSG101 TSPO TSTD1 TTC14 TTC3 TTLL3 TTN TTYH3 TUBA1B TUBB4B TUT4 TUT7 TXK TXN TXNDC17 TXNIP TXNRD1 TYK2 TYMP TYROBP TZMP1 UBA1 UBA52 UBAC2 UBAP1 UBC UBE2A UBE2D1 UBE2D2 UBE2D3 UBE2F UBE2J1 UBE2L3 UBE2L6 UBE2R2 UBE2S UBE2W UBE2Z UBL3 UBN1 UBR2 UBR5 UBXN1 UBXN11 UBXN2B UFC1 ULK1 UNC119 UNC13D UNC93B1 UPP1 UQCRB UQCRC1 UQCRH USP10 USP11 USP15 USP18 USP25 USP3 USP32 USP4 USP8 UTRN UVRAG UXT VAMP3 VAMP8 VASP VAV1 VAV3 VCAN VCL VCPIP1 VEGFA VIM VMP1 VNN2 VOPP1 VPS13C VPS26A VPS29 VPS4B VPS8 VSIR WAC WARS1 WAS WASHC1 WASHC2C WASHC4 WBP2 WDFY1 WDFY2 WDFY3 WDR1 WDR11 WDR26 WIPF1 WIPF2 WNK1 WSB1 WTAP WWC3 WWP2 XAF1 XBP1 XIAP XPO6 XRN1 YIPF3 YME1L1 YPEL3 YTHDF3 YWHAB YWHAE YWHAH YWHAQ YWHAZ ZBP1 ZBTB25 ZBTB43 ZBTB7A ZBTB7B ZC3H12A ZCCHC2 ZDHHC18 ZDHHC20 ZDHHC7 ZEB2 ZFAND2A ZFAND3 ZFAND5 ZFAND6 ZFC3H1 ZFHX3 ZFP36 ZFP36L1 ZFYVE16 ZMIZ1 ZNF101 ZNF106 ZNF207 ZNF217 ZNF22 ZNF267 ZNF281 ZNF302 ZNF331 ZNF385A ZNF467 ZNF506 ZNF516 ZNF891 ZNFX1 ZNHIT1 ZRANB2 ZSCAN18 ZSWIM6 ZYX
Column: pnas.2221007120.sd02.xlsx-Naïve_CD8_T_cells-gene
Caption: Dataset S02 (XLSX)  Click here for additional data file

Genes (12): CCL4L2 CXCL8 EIF2AK2 FTH1 IFI44L IFIT3 IL1B MT2A PABPC1 S100A8 S100A9 TNFAIP3
Column: pnas.2221007120.sd03.xlsx-Naive_CD4-Unnamed_0
Caption: Dataset S03 (XLSX)  Click here for additional data file

Genes (23): EIF2AK2 EPSTI1 IFI44L IFI6 IFITM1 IFITM2 IFITM3 ISG15 LY6E MNDA MT2A MX1 MX2 PARP9 PSME2 RNF213 RPS26 S100A8 S100A9 SP100 SUB1 TMSB10 XAF1
Column: pnas.2221007120.sd03.xlsx-Th1Th17-Unnamed_0
Caption: Dataset S03 (XLSX)  Click here for additional data file

Genes (14): EEF1G MT-ATP6 MT-CO1 MT-CO2 MT-CO3 MT-CYB MT-ND1 MT-ND3 MT-ND4 RPL10A RPL21 RPL37A RPS14 TPT1
Column: pnas.2221007120.sd03.xlsx-Th1Th17-Unnamed_12
Caption: Dataset S03 (XLSX)  Click here for additional data file

Genes (12): DDIT4 EIF2AK2 IFI44 IFI44L ISG15 LY6E MX1 RPS26 S100A8 S100A9 STAT1 XAF1
Column: pnas.2221007120.sd03.xlsx-Th17-Unnamed_0
Caption: Dataset S03 (XLSX)  Click here for additional data file

Genes (8): MT-ATP6 MT-CO1 MT-CO2 MT-CO3 MT-CYB MT-ND1 MT-ND3 MT-ND4
Column: pnas.2221007120.sd03.xlsx-Th17-Unnamed_13
Caption: Dataset S03 (XLSX)  Click here for additional data file

Genes (13): B2M EEF1D EIF2AK2 FTH1 HLA-B IFI6 IFIT1 IFIT3 ISG15 LY6E RPS26 S100A8 S100A9
Column: pnas.2221007120.sd03.xlsx-Th2-Unnamed_0
Caption: Dataset S03 (XLSX)  Click here for additional data file

Genes (9): MT-ATP6 MT-CO1 MT-CO2 MT-CO3 MT-CYB MT-ND1 MT-ND2 MT-ND3 MT-ND4
Column: pnas.2221007120.sd03.xlsx-Th2-Unnamed_13
Caption: Dataset S03 (XLSX)  Click here for additional data file

Genes (9): B2M EIF2AK2 FMN1 HLA-B IFI44L LY6E RPS26 S100A8 SMDT1
Column: pnas.2221007120.sd03.xlsx-Tfh-Unnamed_0
Caption: Dataset S03 (XLSX)  Click here for additional data file

Genes (5): MT-ATP6 MT-CO1 MT-CYB MT-ND1 MT-ND4
Column: pnas.2221007120.sd03.xlsx-Tfh-Unnamed_13
Caption: Dataset S03 (XLSX)  Click here for additional data file

Genes (48): ACOD1 CCL3 CCL3L1 CHMP1B CLIC4 COXFA4L3 CXCL2 CXCL3 CXCL8 DENND4A DNAAF1 DSE DUSP2 EGR1 EHD1 EIF4A3 EIF4B EREG ETV3 F13A1 GADD45A GADD45B HES1 IL1A IL1B IL6 KCNJ2 MT-ATP6 MT-CO1 MT-CO3 MT-ND1 NFKB1 NLRP3 OLR1 PDE4B PMAIP1 PTGS2 RNF19B RPL7 SERPINB2 SNAI1 SOCS3 TNFAIP3 TNFAIP6 TNFAIP8 TPT1 VMP1 ZFP36
Column: pnas.2221007120.sd03.xlsx-Classical_monocytes-Unnamed_0
Caption: Dataset S03 (XLSX)  Click here for additional data file

Genes (77): ADAR APOBEC3A APOL6 C3AR1 C5AR1 CALHM6 CCL2 CCR1 CD14 CDC42EP3 CMPK2 DDX60L EIF2AK2 EPSTI1 FGL2 FOLR3 GIMAP4 HERC5 HLA-C HLA-DRB5 IFI30 IFI44 IFI44L IFI6 IFIT1 IFIT3 IFITM2 IFITM3 IRF7 ISG15 LAP3 LY6E MAFB MT2A MX1 MX2 NADK NCF1 OAS1 OAS2 OAS3 PARP14 PARP9 PLAC8 PLEKHO1 PRELID1 PSME2 PTPN6 PTX3 RGS2 RIGI RNF213 RPS26 RSAD2 SAMD9 SAMD9L SAT1 SCO2 SELL SIGLEC1 SLFN5 SMCHD1 SP110 SPTLC2 STAT1 STAT2 SULT1A1 TMEM123 TMEM176A TMEM176B TNFSF10 TXNIP TYMP UBC UBE2L6 XAF1 ZCCHC2
Column: pnas.2221007120.sd03.xlsx-Classical_monocytes-Unnamed_13
Caption: Dataset S03 (XLSX)  Click here for additional data file

Genes (6): APOBEC3A C3AR1 IFI44L MT2A TNFSF10 TXNIP
Column: pnas.2221007120.sd03.xlsx-Intermediate_monocytes-Unnamed_13
Caption: Dataset S03 (XLSX)  Click here for additional data file

Genes (9): G0S2 HNRNPH1 LYZ MX2 PABPC1 S100A8 S100A9 TNFAIP3 ZNF331
Column: pnas.2221007120.sd03.xlsx-Naive_CD8-Unnamed_0
Caption: Dataset S03 (XLSX)  Click here for additional data file

Genes (12): CCL4L2 FAM177A1 IFI44 IFI44L LY6E MNDA MX1 PABPC1 PLSCR1 S100A8 S100A9 XAF1
Column: pnas.2221007120.sd03.xlsx-Vd2_gd_Tcells-Unnamed_0
Caption: Dataset S03 (XLSX)  Click here for additional data file

Genes (5): MT-ATP6 MT-CO1 MT-CYB MT-ND2 MT-ND4
Column: pnas.2221007120.sd03.xlsx-Vd2_gd_Tcells-Unnamed_13
Caption: Dataset S03 (XLSX)  Click here for additional data file

Genes (25): CCL3 CCL3L1 CCL4 CCL4L2 CD69 CST7 CXCL8 DUSP2 IFI44L IFI6 IFIT1 IFIT3 IRF7 LY6E LYZ MNDA MX1 MX2 NKG7 NR4A2 PDLIM5 S100A8 S100A9 TNF XAF1
Column: pnas.2221007120.sd03.xlsx-Non_vd2_gd_Tcells-Unnamed_0
Caption: Dataset S03 (XLSX)  Click here for additional data file

Genes (7): ANXA1 CRIP1 IER5L IVNS1ABP KLF2 KLF6 TSC22D3
Column: pnas.2221007120.sd03.xlsx-Non_vd2_gd_Tcells-Unnamed_13
Caption: Dataset S03 (XLSX)  Click here for additional data file

Genes (12): KLF2 MT-ATP6 MT-CO1 MT-CO2 MT-CO3 MT-CYB MT-ND1 MT-ND2 MT-ND3 MT-ND4 RPS14 RPS2
Column: pnas.2221007120.sd03.xlsx-NK_cells-Unnamed_13
Caption: Dataset S03 (XLSX)  Click here for additional data file

Paper: PMC10293805 (part 14 of 24)
